Source: Rummagene, which extracts columns of genes from supplementary tables. Genes are given as human symbols even where the study used another organism, and not in the table's order.

Genes (7): CD5L, LRG1, EGFR, GCC2, CD274, ADAM10, LRP1
Column: fonc-15-1599608.nxml-Table_4-Exo-protein

Paper: PMC12198187
